Paper: PMC11378415 (part 2 of 3)
Source: Rummagene, which extracts columns of genes from supplementary tables. Genes are given as human symbols even where the study used another organism, and not in the table's order.

Column: 12943_2024_2100_MOESM5_ESM.xlsx-WES_SNP-CGC_Translocation_Partner
Genes (14): SSX1, PAX5, EWSR1, BCL6, PDGFRB, RET, FIP1L1, MECOM, VTI1A, CAMTA1, ERG, TRB, SLC45A3, RARA

Column: 12943_2024_2100_MOESM5_ESM.xlsx-WES_SNP-HGNC_HGNC_ID
Genes (1742): NLRX1, GON4L, MEIOB, DHX35, DTX2, MAP1LC3C, TSFM, TRAF4, BIRC5, KIF21B, MPRIP, CTR9, POTEJ, ZNF337, CDH1, CEP250, ITGA9, SLC6A4, MAPKBP1, PLCXD1, SLC38A3, ACE, SLC25A39, RSPO4, FBXO41, ANKS4B, KRTAP9-8, ATAD3B, AGAP5, SEMA3G, KCNQ5, SLC1A2, SLC25A11, ZNF717, LINGO1, ILK, MYO18B, DMKN, URI1, TMC2, CROCC2, PHOX2B, WASL, USP36, NHS, JAG2, NYAP2, TRAPPC9, RASGRF1, GMEB2, ATP2A1, TRNT1, CD6, AGBL1, PLCG1, ETV7, PRRT4, ZNF653, PRMT1, TMEM230, HMGB2, RNF220, PRDM10, DUS2, KRT1, MYO7A, ZNF737, PRSS23, RNF225, SCN2A, SLC35B2, CAPZB, APPL2, CLPB, MBOAT1, SCN5A, ABCC11, IVL, KDM6B, DNAAF19, KATNAL1, CTNNBL1, RNF175, IFT172, CCSER1, BHLHE22, SIGLEC1, CAPN1, SYCE1, FYCO1, SUN2, STAG3, PLAAT1, RSPRY1, ACAD9, CNGA4, JADE2, DNAH17, FANCC, CCKAR, PATL2, POMT1, LRIG2, KRT74, TMEM44, CLEC11A, CEP72, RUMY4, IGSF9, DDRGK1, CLEC4G, TIA1, EXOC3L1, ARFGEF2, AKT1, IBA57, SRRM2, USP34, CCL8, TAOK3, TDG, AKNA, GPRIN3, PDZD2, RASSF5, AIFM3, CFLAR, SPINT2, MST1, ZDHHC15, CEP85, NCKAP5, SPEG, COMT, DOP1B, CUL9, RARRES1, CCDC136, FLYWCH1, ABHD8, PDZRN3, PNCK, PFKM, PPIL2, SLC26A7, PABPC1L, SACK1D, NFIX, SMOX, SUN5, FBXO31, TRAFD1, ARHGEF25, SAA1, SHROOM2, CDH4, ZNF98, HRCT1, MRGPRX3, TEKT1, RIOX2, SCYL1, FIBCD1, ZNF264, GGTLC1, ME1, PLXNB2, PSG6, SLC20A1, EHMT1, RCC1, SLC35G5, ZNF804B, RAC1, SLC3A1, PTK7, NOTUM, AASDH, PILRB, ZNF346, MLXIP, STOML2, LCMT1, BNC2, NOL4, TTR, RBM17, SRGAP1, ZNF512B, VWCE, ABCC3, SCGB1D2, GZMH, OLFM1, NSA2, TRPV4, MATN4, ARHGEF19, DMD, SLC26A9, PTK6, FAM184A, PDE3A, CIB1, HSPA2, CACNA1B, ALPK1, KAT5, SEMA6B, C2CD4A, TBC1D22A, GYPC, COL27A1, NADSYN1, SYNM, ARFGAP2, USP7, TMEM220, AZI2, DLG2, WDR45B, ATP2B4, CYS1, GRID1, EEFSEC, ANO7, UNC5A, GOLGA6L22, WDFY4, ARHGEF2, ARL5C, FOXD4L3, NEK9, MARCHF8, TAC4, NBPF3, PEBP4, ASMTL, SLC6A17, KCND2, TCF7L2, SCAP, ZNF354A, PNPLA4, ZC3H12D, AVP, HNRNPDL, SCUBE1, CSPG4, ATP12A, SMAD3, SOX1, LRRC7, ZMIZ1, TRIM24, LIM2, MYO1B, SYNJ2, TRIO, CSF2RB, DHRS2, FAM53C, CHST2, NT5DC4, NPAT, ATXN2, TACC2, TRIP4, GOLGA6L6, TPRG1L, MAP3K14, KRT6B, ZNF180, SNTN, SLC7A5, CLK3, CDH5, AMBRA1, EPAS1, MIDEAS, HLA-DQA1, FREM1, DOCK2, OR4C6, PLXDC1, OVCH2, IL17F, ATN1, ADAMTSL1, ERGIC1, KCP, RFPL1, FCGR2A, PEX10, AHNAK, BRI3BP, LAMA1, DNAH9, CCDC66, ADAD2, KCNH6, SHCBP1, CREB3L4, SHROOM1, ARMC5, GCSAML, CHAF1B, KNSTRN, TYW1, FMO4, TVP23C, RAB40B, ADGRA3, MMP9, DHDH, ANKS1A, TIMM44, SPDYE4, YBX2, AGAP1, NRG2, FLCN, HEXD, PIGO, CDYL, GCHFR, TCP10L, NOX5, DMBT1, GRK6, FRMD3, HUWE1, SIGLEC5, ACOXL, ZNF574, CPNE4, APOC1, GLB1L2, DHX38, THEM6, SIGLEC8, EML6, ANKRD63, MCHR1, LRATD1, ANXA6, USP24, LRRC45, ARHGAP25, WDR25, MOV10, LTBR, RDH16, PCGF1, PHF2, UIMC1, RYR1, USP31, PLEK2, ZRSR2, CBX7, SGPP2, PLEKHB2, SLAMF1, GRIN2A, GAS2L1, PROKR1, HR, TRIM46, SNX19, SLC28A2, CDX1, COL6A5, QRICH2, GJC2, LIMK2, RAPGEFL1, SEMA3E, NUDT10, NEMP2, KIF2B, TMEM143, MASP1, MRPS35, EPG5, ZSCAN5A, COL4A2, SIGLEC10, CCDC187, SPDEF, SUPT5H, ARC, AMELX, TSC2, KRT78, INSL5, CCSER2, EIF4G3, USP45, LRP2, ZNF217, SNRNP200, NBPF15, MAPK12, BLTP2, ANKDD1A, OTOF, ERICH6B, ATG9B, GPRIN1, TRIM9, SIGLEC7, TNC, PANX2, NCOR2, CHD9, PEX5L, SLC4A3, NBPF26, HS6ST1, AFF2, PRR5L, SETD3, ALOX12B, EXOG, TAF5L, LPO, NEB, HROB, ZNF473, CFAP418, ZNF853, ZNF597, NUP85, GPR50, MRGPRG, ADGRL3, SPIDR, ANXA11, MROH5, SMARCA4, ADAMTS2, CCRL2, LRRC14B, ADGRG4, MUC12, AP4M1, RC3H2, STARD3, DNAH8, CCDC3, RRP7A, B9D1, CAPN8, DCAKD, SKOR1, CTSS, LRIT1, ENTPD8, AXIN2, NLGN4X, RENBP, KLF2, JAKMIP3, CTCF, MARK4, KCNT1, ELK4, ZBTB39, MRC2, RTN1, ZNF711, PLEKHA6, SYTL1, ST3GAL4, RNF216, CCDC74B, SLC14A1, GRM5, MTR, SMPD1, MAP2, ARMCX4, LEMD3, MAPK1, HK3, RYR3, HDAC8, MCRS1, FPR1, SCD5, TOM1L2, CYFIP1, RTEL1, PACS1, EIF2D, RMI2, ENTREP1, ANKDD1B, ADAMDEC1, RAB25, VSIG10L, SERPINB3, RNF212B, ZFP64, CPSF2, USP28, EHD1, STKLD1, USH1C, TSC22D4, ACO2, IZUMO2, MXRA7, MVP, SPATA31A6, INO80, ITGAD, NPIPB9, VCL, TRPM6, ABCA7, CYP3A4, UAP1L1, OBP2B, LIG3, HSD3B7, ESAM, PLGRKT, HSPA12A, POU6F1, STAB2, AGAP3, CDH22, MYOF, OXCT2, KIF1A, VWF, LEPROTL1, SPDYE2B, SGSM2, TPP2, CELF2, TMEM151B, GALNT9, FAM13C, CHRD, ZCCHC2, PIAS3, DVL2, PTGIR, ABHD12, TUBG1, ATMIN, SDK1, TUBGCP3, GTPBP1, CRYGD, B4GALNT1, OSM, DCTN2, SPATA13, AIG1, DLEC1, ANKRD52, SGF29, GLDC, ITGAE, ADARB1, CSRNP2, TTN, CEACAM20, DRC11, PDE9A, UTP23, ASB5, DIS3L2, JUP, TTC27, PKHD1, ARHGEF4, SZT2, GINS3, ATP1A2, ADSL, ASMT, ARHGAP35, CDKN2A, SHANK1, RREB1, SCAF4, GRM6, KCNJ10, GHR, HERC5, ADGRD1, LTBP2, EIF3M, MS4A14, SEMA4C, EVI5L, XAF1, CEP131, REST, FBN2, GATAD2A, TGM1, ARHGEF16, BCL6, ZNF384, KCTD15, CALU, RALGAPA1, SYT13, GPAM, R3HDM2, FLRT1, FRAS1, HSP90AB1, BCAS3, EPB41L4B, SLC41A3, RAB17, GGT1, WASHC2A, SLC1A7, TEKT4, SNX5, SLC12A5, ARID1B, NPC2, SYNE1, MED26, OR2T33, PTGDR2, ROBO4, PRDM15, ULK1, DOCK3, PPP2R1A, DNAH2, MAP7D1, DACH1, ITPKB, CTSD, SLC10A1, AK9, CDRT15L2, DNAJC14, ARID4B, ELN, UAP1, OR11H12, FOLR2, PAX3, NIN, SMARCAL1, THOC5, LRP1, EPHA4, EDNRB, OPN4, BMP6, ARHGAP39, LAMA3, GREB1L, DPYSL2, CAMK1D, CFAP299, KIF6, ANKLE1, SALL2, EIF2AK3, NVL, DLL3, IGFBP6, IFFO1, MUC5AC, MMP21, THEM5, FGFR3, PPP6R2, SALL1, PAK3, TP53BP2, LY9, ABCA1, ICA1, ZNF329, CHCHD5, GFI1B, DAP3, CASC3, S1PR1, PROZ, XCR1, PKP3, RAB3IL1, APOBR, CDCA3, FRMD4A, MMP15, TMEM63B, GSTM5, MYCBPAP, GSTK1, MYBPH, RFPL2, ACSL1, ARAF, OTOP1, CYP2F1, RAB26, BNIP3L, SLC25A22, FOXD4, IFNGR1, CCNF, WDR62, ZNF367, USP3, MANF, ERN1, DIDO1, QDPR, RC3H1, KCNN1, KMT2D, RRM2B, POGZ, BEST1, HECW2, TRAF7, DGKK, TRAF2, FARP2, CSF2RA, SPTBN5, FBXL2, CFAP57, ATP2B3, USH2A, SH2B3, PTPRN, KLF7, CAMSAP3, OR2L3, CD8B, ICAM2, FBXW12, RSL24D1, RAB8A, MSS51, AGAP2, CLIP2, ST3GAL3, FMNL3, TK2, CAPN9, MLANA, AOC3, KCNC3, THBS1, CENPF, RPS19, NOX3, LRP8, AP3D1, AKAP4, CAPN14, FYB1, EIF4B, MBD5, NOTCH3, IMPA2, LIPT2, USP43, DGCR8, ADCY2, GSG1L, FCHO1, PDGFRA, LARP1, UNC80, HSPA4L, ATG9A, TLR2, PSD, H1-7, LYSMD1, SARDH, SCN10A, SH2B1, UNC13A, PTPN9, PCDHGA2, UBA3, AMT, DCDC2C, OR10G9, ZEB2, CRIM1, TICRR, CPSF1, PDCD11, UGT3A1, PSG2, WDR27, C11orf24, ZBTB44, ANKRD24, NOS1, MROH7, EYS, COL15A1, STAM2, CD200R1, DNM2, FDFT1, MEIOSIN, DNAH1, ZNF888, CASR, CEP120, ADGRA2, SHF, CDH24, MAOB, ABI3, EME1, SSBP3, IGLL1, TNFRSF1B, ECHS1, XPC, EBI3, LLGL1, TUBB4B, BARHL2, CCDC40, HEATR4, TMPRSS6, ADGRF1, PALM3, B4GALNT3, ZBTB4, KIF9, FOXI1, NHERF2, TLN2, ARRDC2, FHIP1A, NDUFV2, MGA, GJA4, ZFHX2, DRC12, PCDHB4, MYO5B, EMILIN2, MIDN, RBFOX1, LRRN2, TMEM219, VAMP3, PKD1L2, SCN4A, CHD6, ANO2, MYO1F, EML3, ZNF695, LRRC43, CNTNAP3, CCL24, FNDC3A, HSD17B12, TSC22D1, FRG2C, STK40, FAAH, PGAP6, METTL2A, FAM186A, RASSF4, OR6B1, CD1E, ADAMTS7, STAB1, P2RX4, SYDE1, NUTM1, IPO13, TG, SLC35H1, ARPC4, RBM41, OBP2A, ALG1, STMN1, TBX21, ASPG, KLK3, GHITM, PRCP, OAZ1, WLS, CADM4, SMYD3, DHRS4, TUBGCP6, SLC6A12, FASN, DISP2, DIRAS2, SLC9A6, NPTXR, ARRDC1, MTCL1, AHNAK2, PFN2, IL37, TKT, CHRDL2, MAN2B1, MYH10, CDK12, OR10A5, DNAH3, ZDHHC11, SMARCC2, F7, PTPRH, CARD14, DHX57, NKD1, SYNPO2L, ANTKMT, PIK3C2B, SLC15A1, SAP30BP, SORD, SLC1A3, IGF1R, AP3B2, BRD9, DSTYK, ADCY5, LIPG, SAFB2, KCTD19, NOS2, NFAT5, ELOVL5, DLEU7, SPTBN1, DCHS2, SLC26A1, RP1L1, GRIP1, BACE1, MRPL2, SPON2, CTBP1, AFAP1, DBNDD1, ADGRE2, SDC2, TTC7A, NPIPA8, ARFGAP1, DCTPP1, UROD, NID1, RNF112, PCDH8, INPP5E, SLC38A7, PTH1R, FLT1, RBSN, BAG1, LTK, GGA1, MBD6, RGS8, UNC45B, MKLN1, USP6, CTSA, CASZ1, ZKSCAN7, MTSS2, DST, SLC68A1, HINFP, MAST4, RAP1GAP, IL16, BAIAP3, ABCC4, TMIGD3, FCGBP, MSH3, TMEM210, ZNF773, DNER, LEUTX, RELN, APC2, POLDIP3, KLHL1, ADAMTS10, IQSEC1, DUXA, CCDC60, WWOX, BRINP2, SIT1, KCNQ3, SARM1, BRCA2, RCOR1, SACK1E, MICAL2, STK11, EHD4, DHX37, FERMT1, SLC35G6, MED12, WASHC1, KRT6C, DIP2A, CNBD2, MAP3K9, BRME1, SFSWAP, SOWAHB, SPECC1L, CARD11, GSPT1, DCLK1, KMT2B, COL1A2, TMEM233, TAGLN2, PC, NIPAL4, MOB1A, TMEM26, NCBP1, SLC39A12, DUSP2, TCF3, MED24, C4BPB, RUNX1T1, NTRK1, SLC4A4, SCO2, ZAN, MAP7D2, HDHD3, TELO2, STX1A, NLRP3, NIPA1, PPP2R2C, OGFOD1, PSME2, PCDHB8, ZYG11B, NEUROG1, NTPCR, ANGEL2, EMILIN1, PSG3, ATP6V0A4, ACSS1, NARS1, MTA2, FBLN5, SPN, BCOR, MAPKAPK5, PARP1, CAPN15, NRAP, TRRAP, WFIKKN2, MMP25, SSTR5, TRPT1, APC, FBXW5, KDM4E, PCGF3, M1AP, CYP2A6, FSTL4, FGD5, EPB42, IFITM1, OR5L1, NBPF1, LRFN2, ZNF606, AQP5, PGBD5, TBX1, SLCO2A1, TPCN2, PREP, VCP, INPPL1, CC2D1B, OR2A7, INSR, ZNF492, CAPN2, IQGAP2, SLC7A10, EPHA1, DOCK6, BIN2, NDUFB10, COL4A3, LMBR1, TSPEAR, TMC6, NOB1, SLC25A1, MTHFR, ZMYM3, FOXN4, PCSK7, MYH7B, RFX1, MAN2B2, TTLL10, PZP, ZNF589, LIAT1, OSMR, MYBPC3, RNF151, FARP1, ALYREF, VSX2, USP22, SFXN2, POLE, C9, AVPR2, ZSCAN20, TRPS1, MYH14, WNK2, CHFR, ERCC6L, RO60, ITGB5, SPATS2L, TNRC6A, CDH6, NBPF19, PLXNA3, NOC2L, SLC2A7, NLRP8, TMTC4, BAHCC1, DHRS4L2, ACP7, BMP4, RHPN2, BCAM, FBF1, PRSS38, NCOR1, PSMB4, TBC1D10C, GPR139, PTCHD1, SEMA4A, CTNND2, ADD3, SHISA2, PROX1, GRAMD4, GOLGA6C, ARID1A, UTS2R, TPPP, RYR2, ARAP3, PRAMEF6, DDX55, FANCD2, SLC6A19, CCDC78, IFIT2, PLXNA4, ADAM29, CABIN1, PCDH17, TMEM218, CCDC74A, COL18A1, AP2A1, ATPAF1, MTMR3, LBP, RIPPLY3, COL1A1, ABCC8, FAM135B, SNX31, CD109, IFT54, TNS1, MED6, NOTCH1, CPNE5, ERBB3, MICOS13, FUZ, GUSB, COL6A3, ALS2CL, CYB5R1, RPGRIP1, TBX4, SLC66A3, KCTD8, AR, WT1, EPS8L3, COQ4, CA11, RAPSN, TTLL1, SDHAF1, ZNF516, SLC25A43, PKP1, CYP11B2, TNRC18, COLEC11, EVC, UMAD1, MSH6, SLC28A1, KDM4B, ZNF774, MPL, RASD1, GSK3A, SLC9A8, SLC35F3, GPR176, PWWP2B, SRCAP, RRAGB, SLC25A23, GRIK5, ZMYND15, SLC26A5, APOBEC3B, MRPS18A, MRAS, PLS1, VEZF1, KAT2A, CUL7, TMEM202, PPARD, SESN2, CLEC4M, MYO5C, KSR2, WDR7, CALML6, HDAC5, SPAG7, SH2D3C, SLC5A5, NAV1, FAM131C, MYL7, PXDNL, POU2F2, CLIC4, GPT, CD14, EMX2, GPR62, LIG1, YBX3, ZC3H4, PNMA6F, ARHGAP6, EFCC1, GMFG, ADCY10, ITGA6, MLXIPL, SOCS5, EIF4A2, NBPF11, MAP4K4, TMEM176A, ARPC2, COPRS, ACSBG2, MAPKAP1, PTPN11, ABCA3, KRTAP5-10, TRIM47, ANKRD13B, OR8B3, ABCA2, H1-4, HERC1, INO80D, CD101, CA6, GRK5, PKD1L1, FAT1, NBPF14, MSL1, ADAMTS15, CDHR1, DGKZ, PARP12, CACNA1A, DNAJC21, PANK2, NEGR1, ENPP1, USP50, KHNYN, CADPS, EMX1, DDB1, RAB44, CPS1, SNRNP48, PCNX3, XK, KMT2C, OR10G2, CYP2B6, LRRC41, ZNF281, SLC5A7, HRH3, TAS1R1, RBMX, ABCD1, NBPF10, CCDC185, ANKRD17, ANK1, SLC2A1, RERGL, HYDIN, FSD1, TTBK1, RNF213, LARS2, GAR1, ALDH18A1, ACSL6, SGCA, KIAA1671, DPYS, ZNF76, SPECC1, EPHA2, GSX2, LIMK1, CCR6, TBC1D2B, ADD2, TBL2, RMDN2, IL1A, TAF6, MYD88, MYO9B, MYRIP, ZNF415, KPNB1, SLC1A5, GIMAP2, CHST15, ADAM12, ETV4, PRKCSH, PCDH19, SLX9, CHD4, CACNA1C, KIAA0319, SPG7, PRDM16, GPR162, RBBP8NL, VPS13C, PTPN6, CACNA1G, TACR3, EPS8L2, NOD1, AADAC, KLF1, TOP2B, SLC6A2, NHSL3, MUC16, GLYR1, KALRN, TRPM3, SFXN4, NAA25, DOT1L, MAST3, ATG2A, TSGA10IP, SLC38A10, SRRM3, OR52E1, PLEKHG6, SLC25A14, MKRN1, NKX2-4, ALDH1A3, CTRB2, GAS1, NLRP5, ABCC10, WDR88, TSPAN16, XYLT2, LGALS13, PODXL, RTTN, VWA3B, ARMC7, MRPS21, S100A6, MYBBP1A, MUC3A, ZNRF1, ITLN2, ADGRB2, DBN1, HELZ, IFNL2, LEFTY2, PRAMEF2, ZFP36L2, LRP3, PRAM1, SS18L1, AKR1B1, USP17L18, TXNIP, SVIL, ZNF234, CACNB1, ACSM5, SLIT2, PDZRN4, ADAMTSL2, WRAP73, TUBA3D, TSNARE1, ILDR2, PXN, CPD, ZNF595, SOAT2, COL7A1, SAA2-SAA4, ATRX, FBN3, EP400, FKBP1C, CD99L2, KCNH7, KIF15, SLC6A20, NR4A1, GPC6, NFRKB, ZNF408, TNPO2, PLCD4, NDUFAF5, MPLKIP, JSRP1, OBSCN, PTPN14, PAPLN, POU6F2, LNX1, BRPF1, FCGR2C, KRTAP9-1, PCNX2, STOX1, RNF44, HIGD1C, POM121, DENND4B, PTEN, CIDEC, SETD6, CLPSL1, DPP6, GRAMD1A, DNHD1, USP17L17, TENM2, ITIH5, EDN3, NPAP1, REEP6, DDX49, GAS2L2, VEZT, TTC5, SPHKAP, WNK1, CXCR1, RNF146, TPRX1, ZFHX3, PUM1, DIXDC1, ELOVL7, GALNT11, EGR4, NDRG1, VASP, SNX11, ZNF23, FOXP2, AIFM2, TP53, MEGF6, PHOSPHO1, PEG10, MON1B, COPG2, SYT4, MAPKAPK2, TLL2, BEND7, FAAH2, COL16A1, IRX6, RPTOR, PPM1J, SSUH2, BRD7, SPAG5, ZZEF1, SLC24A2, TRIM67, CRLF2, BPGM, PHKA2, KCNJ3, VPS16, KDM3B, ANPEP, FGD3, RPS6KA2, ASS1, LRRC38, ALPP, TNRC6B, TOR4A, POLR1A, CCDC8, MATCAP2, ESRP2, MYO15A, DRC8, CRYZL1, LMO7, MT1HL1, ARID3A, CC2D1A, RECQL4, TEKT3, GPATCH2L, CIC, DTNB, MGST3, GATA4, ANKRD46, ZNF155, TM7SF2, P3H1, ZNF497, CHRNB1, HERC6, IL9R, CLSTN1, LRRC74A, ARPIN-AP3S2, RUSF1, MAGED1, OR51S1, ALPL, LMBR1L, PATZ1, RIBC2, SREBF1, HTT, TNN, PDPR, PPIL1, ZNF816, ABLIM2, TJP3, USP17L10, TSC1, NR5A2, SPATA31F1, ZNF551, DHX58, DGKA, DPAGT1, BRCA1, IKBKG, ITGA3, CD163L1, KDR, LHX9, ITGAX, ADPRS, TUBA1A, ZNF830, SDR42E2, DDX11, MS4A10, GRIN3A, TTC23, ATP8B3, VTI1B, PRODH2, P3H3, MAP4K1, ESPN, EFCAB5, CFAP65, METTL18, ARRB1, ZNF862, RGPD1, IKBKE, PCNT, PRELID3A, CDK5RAP3, ADGRD2, ARHGAP44, SLA, JUND, INPP5A, PRAMEF12, ANO1, ACTN1, RFPL4B, KCNQ1, CTSZ, DGKQ, ALOX15B, LOX, FRMD1, CEP89, TIE1, PKD1, DLGAP1, SDSL, FKBP2, SPATA46, EFCAB8, AHCYL2, IFNA4, PLRG1, VEGFA, NBPF12, ABCA5, ACAN, ENO3, KIF22, UROC1, SLC31A1, PELP1, ROPN1B, UBR4, RAB3GAP2, ZNF503, CLCN7, CCDC6, SEPTIN12, GPRC5B, SEL1L, RTN3, ACVR1, ACSBG1, WWTR1, CAPG, GRIP2, NEIL1, TRIM3, SORBS3, MAP2K3, PABPC1, CLPX, HMCN2, SEC16A, DDO, ZC3H14, ACTR3C, NEDD4, CPLANE1, DMRT2, GPHB5, DCLK2, OR2M2, HDAC9, ESR2, LRRC8B

Column: 12943_2024_2100_MOESM5_ESM.xlsx-WES_SNP-HGNC_Previous_Symbols
Genes (460): GRIK2, NBPF11, CSF2RB, CSF2RA, CCL8, FRMD4A, KMT2C, ARID3A, HINFP, ADGRF1, KAT2A, PCNX3, CAPG, TTN, KDM4B, KDM6B, BRINP2, RNF112, MYBPC3, UTS2R, BEND7, IFITM1, REEP6, EPHA4, SUN2, DOP1B, CEP85, SLC25A1, SMARCA4, HTT, TSPAN16, ANXA6, CCR6, USH2A, MAP3K9, MRGPRG, YBX3, DRC11, NDUFAF5, H1-4, DSTYK, ALDH1A3, GRK6, AGAP1, SALL1, RMI2, OTOF, KCP, ADGRD2, TBC1D22A, DST, UBR4, ITGAX, CRIM1, SGF29, HNRNPDL, KHNYN, ESPN, SCYL1, LTBR, COPRS, ZNF816, DNAH17, FNDC3A, ATG9B, DACH1, CCL24, CDH22, MPLKIP, PKHD1, M1AP, URI1, SETD3, IFFO1, UTP23, CARD14, DMD, ARFGAP1, CTNNBL1, RTEL1, SARDH, TMEM63B, WDR25, IL37, CUL7, IFNL2, DCLK1, TMC2, ASS1, LAMA3, CDH1, AGAP3, RC3H2, SEMA3E, NBPF15, ANKS1A, PWWP2B, DCLK2, ABHD12, RCOR1, TGM1, RYR2, SEMA4A, NCBP1, DUS2, RNF220, SUN5, DHX37, CEP120, NBPF12, UNC80, DHX38, PABPC1L, PFKM, LMO7, NLRP8, ATP1A2, IZUMO2, NIPA1, COL18A1, MAN2B1, UNC45B, TRIM24, HMGB2, IBA57, LRRN2, NTPCR, DGKQ, TCF4, EIF3M, ZNF234, NLGN4X, CHRNB1, RO60, LINGO1, ZBTB44, TRAF7, KRTAP9-1, STKLD1, TYW1, RALGAPA1, WDR88, CAMSAP3, TUBG1, TTC7A, DIP2A, METTL18, GCSAML, EP400, ARRB1, EHD4, DDRGK1, KALRN, ELOVL5, HDHD3, EPG5, EHMT1, NID1, RNF212B, PTPN11, FAM53C, NUTM1, CYP2B6, DIS3L2, PCNX2, TIE1, CACNA1B, MED26, MSH6, THOC5, ERBB3, BEST1, EXOC3L1, ZNF492, CYP3A4, MUC12, AGAP2, KDM4E, ZNF76, ATP2A1, OR10G9, CACNB1, ADGRE2, ANXA11, ADGRB2, ZFHX3, KIF15, FGFR3, MARK4, SACK1D, ARFGAP2, GRIN2A, INPP5E, KNSTRN, TSC2, KIF22, HR, ZFP64, BIRC5, THEM6, TENM2, RSL24D1, MLXIPL, ZNF354A, TICRR, SGSM2, CCSER1, INO80, ENTREP1, ARAP3, OR10A5, SPECC1, TOR4A, ZCCHC2, SLC31A1, PARP12, ZNF830, FAM13C, SYNM, BCL6, RIPPLY3, SPEG, SLC26A5, CDK12, ZNF23, TBX1, ZRSR2, P3H1, ACSL6, NOS2, CCDC78, NOTCH3, MSS51, CAPN15, SLX9, HS6ST1, CADM4, RBSN, LAMA1, WDR45B, SHROOM2, SLC20A1, SYCE1, CYP2A6, ZC3H12D, SLIT2, IRX6, SPG7, NEMP2, PLCG1, ZMYM3, MYO9B, CHCHD5, GRAMD1A, RIOX2, STOX1, GPATCH2L, RCC1, MS4A14, JUP, CELF2, SLC66A3, TMEM230, RIBC2, MANF, RBBP8NL, TSC22D1, AIFM2, OR52E1, AVP, STX1A, TTLL1, TPRG1L, RSPO4, MAPK12, GAR1, NEUROG1, ABCD1, TAF6, HLA-DQA1, ILDR2, CD200R1, BACE1, MT1HL1, C2CD4A, ZFHX2, EHD1, TNRC6A, VEZF1, ARMCX4, CDHR1, SPATA31A6, SPATA46, SMAD3, TRIM3, ARL5C, KRT6C, NOTCH1, SYNE1, SMOX, SPECC1L, IFNGR1, PRMT1, CD99L2, SLC14A1, ABCA2, ERICH6B, RPGRIP1, GRK5, SCN5A, ESRP2, EPHA2, MBOAT1, NKX2-4, ASPG, USP7, FANCC, FYB1, SPIDR, CTSD, GREB1L, USP22, KAT5, MEIOB, ARHGAP35, ATG9A, FAM131C, VEGFA, SGCA, SFSWAP, SEMA4C, KCNQ3, DGCR8, WDFY4, ADGRD1, BMP4, RASGRF1, SOWAHB, MYH14, KRT6B, PSG2, CEP89, TMC6, KIF6, ZNF384, PLXNA3, NOB1, JADE2, SLC4A5, SEMA6B, NYAP2, MTA2, ITGA3, CFLAR, PAX3, ZMIZ1, CYB5R1, ADAMTSL1, MMP9, AHNAK2, TAS1R1, ZNF717, SKOR1, MEGF6, DENND4B, SLAMF1, MYOF, PCNT, FERMT1, PLGRKT, AGAP5, PTGDR2, ADGRA3, ARAF, IL1A, NAA25, DBN1, WT1, SSUH2, CCDC185, LRIT1, ADGRG4, VWF, LMBR1, ZNF773, NLRP5, FLT1, FMO2, ATP12A, DNAH2, FREM1, TNFRSF1B, WRAP73, NPAP1, ACVR1, CTR9, SCN4A, UBA3, NR5A2, USH1C, ABCA3, ACSS1, TTLL5, CFAP57, KCNC3, GON4L, AFF2, MCHR1, NDRG1, IGLL1, SCO2, TUBB4B, MAP2K3, BMP6, DNAH9, ALYREF, BCAM, ANKLE1, P3H3, POU2F2, FBN2, GJC2, ZC3H4, CLEC11A, GZMH, NOD1, ARID4B, CD101, CRYGD, ADD3, S100A6, SCD5, LNX1, ANTKMT, SEC16A, FAM184A, SLC25A11, FBXW12, PATZ1, SNRNP48, COL6A5, FOXD4, CYP2F1, PROKR1, ZNF606, PCDH19, ZEB2, CFAP65, CLPSL1, PHOX2B, SCAF4, CD8B, ACSL1, PDZD2, ADGRA2, FOXI1, ZNF711, UAP1, ADGRL3, BRF2

Column: 12943_2024_2100_MOESM5_ESM.xlsx-WES_SNP-HGNC_Ensembl_Gene_ID
Genes (1647): ARFGEF2, ENO3, FLYWCH1, CCDC185, PCDHB4, GGA1, TBX1, CHRD, ZNF830, NAA25, EPHA1, CPD, CYP2F1, RAB3IL1, SYCE1, ICAM2, IFIT2, CUL9, DPYS, PDCD11, ENTREP1, CDH6, HERC1, NTPCR, POM121, KRTAP5-10, B4GALNT3, TNN, SKOR1, NBPF10, KMT2D, KPNB1, MATCAP2, OR6B1, ERICH6B, NOTUM, RNF216, PCSK7, CAMSAP3, RC3H2, ZAN, EML6, FERMT1, PTGDR2, SVIL, ZNF337, CD101, C4BPB, ST3GAL4, COL6A5, WDR7, ME1, XAF1, MRPS35, RASGRF1, WASHC2A, ITPKB, WASL, IFNA4, LRP3, TPP2, ARFGAP2, USP17L17, ZNF503, FMO4, OBP2A, SHROOM2, PPARD, SDR42E2, ADGRF1, APC, TRIP4, WNK1, WDFY4, RCC1, MAP2, BLTP2, RNF225, DUS2, FSTL4, DIP2A, PILRB, EIF3M, SOCS5, RASD1, PRSS23, ADD2, PRODH2, SLC24A2, SLC3A1, ANO2, TPPP, SLC35B2, MARCHF8, NPAP1, CPSF2, ABCA3, LOX, FBXL2, PPP6R2, CSPG4, EBI3, CCDC136, TMEM44, ANKLE1, IKBKG, LEMD3, TAF6, DHX38, ADAMTS15, ANKRD13B, NEDD4, ANGEL2, MRPS18A, NTRK1, PIAS3, S1PR1, SALL2, LAMA1, TRAF7, DMD, CDYL, FKBP2, COL15A1, NBPF1, MAPKAP1, SPECC1, BAG1, LIMK1, NHSL3, ARAF, SYNE1, TEKT3, CEP131, MROH7, TRIO, TACC2, NBPF12, LHX9, UNC80, FRAS1, SLC28A2, TVP23C, TMC2, GALNT9, EFCC1, EPHA2, ACTN1, SRRM2, MAPKBP1, ZSCAN5A, MYO5B, ZNF155, CHRDL2, RFX1, GRIN3A, GSTM5, ACSL6, MRGPRG, RBMX, AMBRA1, PKP3, NLRP3, PEX5L, BRI3BP, RNF212B, USP7, VWF, AASDH, FAM13C, CPSF1, TMPRSS6, NEIL1, FMNL3, LIG1, SPTBN5, TRIM67, ARID1B, INPP5A, CACNA1B, SCN5A, KRT1, PPIL2, PPP2R2C, GAS2L2, COQ4, GGT1, USP6, FBXW5, CPNE4, RAP1GAP, PHOSPHO1, DNAJC21, ARC, ALPL, PRKCSH, SS18L1, ZNF346, KDM4E, ACP7, STMN1, SLC1A5, ZNF816, ADAMTSL1, EMX1, JAG2, PGAP6, RSPO4, TIA1, SLC25A22, ZNF76, KCP, SLC39A12, PTCHD1, CCSER2, PARP12, CCL24, GRIP2, CIB1, MPLKIP, ACO2, ANTKMT, ERCC6L, COL4A2, SSBP3, TRAF2, ITGB5, GREB1L, RARRES1, PLXNB2, STOX1, HSP90AB1, UAP1, ALS2CL, USP17L18, TMEM220, EME1, LEFTY2, TM7SF2, CA6, SHF, GCSAML, LNX1, SSUH2, DCHS2, ATG9A, PTPN14, BRINP2, ABCC8, MLANA, MED6, ZRSR2, CLPX, TMEM151B, VEZF1, FRMD4A, GMEB2, ARRDC2, ADAMTS2, ALYREF, ARMC7, ARHGEF25, SNX11, DGCR8, AR, FDFT1, ZC3H14, TSC22D4, LYSMD1, DGKZ, ZEB2, KIF6, MICAL2, ZSCAN20, ALPK1, RPS6KA2, HECW2, CDKN2A, CASR, CHD6, EPG5, AIFM2, ANO1, RERGL, CARD14, SLC14A1, CCDC60, PCDH8, PLRG1, RAPSN, MAP4K4, PGBD5, TNRC18, SLC28A1, KCNJ10, ARID4B, RFPL1, TLN2, ERBB3, PLXDC1, TNS1, SSTR5, SIGLEC10, SLC6A4, OR4C6, PCGF1, TTC27, NDUFAF5, ATG2A, NFIX, ZNF415, MBD6, ARMC5, ANKRD52, KATNAL1, RBSN, CD1E, SNX5, NCKAP5, IZUMO2, TTC7A, CTNND2, NBPF3, CACNA1A, ITGA6, EMX2, PEG10, HSPA12A, SMAD3, EIF4A2, COL4A3, DACH1, RALGAPA1, ZNF862, SREBF1, KMT2B, OR2A7, FOXP2, OR2L3, NBPF11, ANKDD1B, DIXDC1, KIF22, F7, MSS51, B4GALNT1, AFAP1, HERC5, CEACAM20, ELK4, ZMYND15, BNIP3L, ILDR2, NOS1, ZNF384, LEPROTL1, SPN, GATAD2A, DCTPP1, FAAH2, BRPF1, CELF2, SPDEF, HDHD3, ARFGAP1, BEST1, RMI2, AHNAK2, COLEC11, ULK1, TIE1, RAB25, PZP, FUZ, FAM131C, RYR1, ACSL1, TBX4, NIN, FBXW12, AMT, ABCA1, FHIP1A, PRSS38, SIT1, AKAP4, ABHD8, LRIT1, AP4M1, CCL8, IL16, DPP6, CDH5, TOM1L2, CEP85, PARP1, TP53BP2, BEND7, SCD5, CA11, NOB1, SLC25A23, PROKR1, GPRC5B, DAP3, EPB41L4B, CD99L2, AOC3, TMIGD3, CDH22, MSL1, PRDM16, ITIH5, INSR, MTCL1, PEBP4, YBX2, TMEM230, VTI1B, ESAM, GALNT11, AGAP5, ADAMDEC1, LY9, PRELID3A, P3H1, STAM2, ARHGAP35, SPDYE2B, TG, TBX21, ZNF354A, ROBO4, SHROOM1, SPAG5, PALM3, PEX10, TUBB4B, KRT74, DLEU7, GRK6, SLX9, ZZEF1, ANKRD46, EIF2D, SLC26A9, EPB42, IFT172, KCNQ5, PSD, FGD5, HINFP, DNHD1, MAN2B2, SPATA46, ZNF853, FCGR2A, PHF2, ATRX, CFAP65, MMP9, MATN4, GATA4, ACSBG1, SMOX, NDRG1, KCNC3, PTPN6, PCDH19, NADSYN1, ST3GAL3, PNMA6F, SERPINB3, AQP5, MYBPC3, MYH10, SLC1A3, ROPN1B, MBD5, ANO7, SLC6A19, CLIP2, DBNDD1, OR11H12, JADE2, ADGRA2, AP3D1, TAC4, UROD, MAPKAPK5, AXIN2, ZFP64, SPHKAP, NOTCH1, TKT, RBM17, ELOVL5, CLK3, UROC1, GOLGA6L6, MRPS21, OR51S1, ELOVL7, TBC1D2B, ENTPD8, ARAP3, UNC13A, JSRP1, NEMP2, WDR62, ATP8B3, ADAMTS7, SPATA31F1, ADGRD1, OR2M2, HNRNPDL, RP1L1, FRMD3, PPP2R1A, OTOP1, THBS1, WWOX, RREB1, SLC26A7, PDE3A, CAMK1D, RYR2, RASSF5, NARS1, HK3, PTPN9, ABCC10, EVI5L, DNAH8, TRAPPC9, NSA2, NOTCH3, ADCY2, DCTN2, SFXN2, SOAT2, MAPK12, SLC5A5, WLS, CLPB, NPAT, NLRP5, TIMM44, SYT4, LRRC41, GON4L, DBN1, TMC6, DRC8, DHRS4, KRT6C, OSM, VPS16, TEKT1, AADAC, MAPK1, LIPG, DLEC1, SPON2, ITGA9, PTH1R, SLCO2A1, GRAMD4, CLSTN1, MPL, BAHCC1, RTN3, TRIM24, GPR139, PCDH17, DHDH, USP34, PLCG1, NEK9, SARM1, M1AP, GLB1L2, ACVR1, LARP1, ZNF773, HELZ, LRRC43, ARID1A, MEIOSIN, CACNA1G, KCNQ3, USP24, SLC26A1, ZNF574, MARK4, USP45, OBSCN, PNCK, PDE9A, PLEKHA6, SNRNP48, DENND4B, CDH1, SLC35H1, DCLK2, ANXA6, LEUTX, SEMA3G, POLE, SEMA3E, STX1A, TRPT1, MTA2, ACAN, SESN2, SGPP2, OGFOD1, ARHGAP39, FANCD2, ADD3, PNPLA4, FNDC3A, R3HDM2, WFIKKN2, COL7A1, AGAP1, TMEM219, DUXA, TNC, KNSTRN, TAGLN2, SPG7, CUL7, TRPM6, SFXN4, NR5A2, CHFR, SLC4A3, ETV7, BIRC5, RAB17, NDUFV2, HRCT1, ADAMTS10, SLC25A14, ATN1, PLXNA4, TSC2, UMAD1, SLC2A1, FRG2C, RMDN2, IFITM1, EFCAB8, EHD1, TUBG1, USP22, RSL24D1, ARPC2, ZNF408, CCDC66, BRME1, MYO15A, HIGD1C, TSNARE1, LRFN2, FCGBP, SLIT2, RAPGEFL1, NPIPB9, FAT1, ACSS1, GPAM, RBFOX1, PSG2, NKD1, ADGRB2, PSG3, DNAAF19, PUM1, FIBCD1, PKD1L2, STOML2, DOT1L, ZKSCAN7, DOCK2, CLCN7, FGFR3, NVL, ASB5, SETD6, CD8B, DGKK, CHD4, SRGAP1, C9, PATZ1, PLAAT1, NID1, CCDC40, DIS3L2, OLFM1, NDUFB10, FBF1, CCNF, XCR1, MYOF, URI1, PLS1, PXN, CABIN1, NHERF2, MGST3, SPATA13, ATG9B, CD6, SUN2, DST, TLL2, PRAMEF2, FOLR2, ZC3H12D, METTL2A, DNAH9, SLC25A1, ZFHX3, MMP15, TMEM210, OR10G9, SLC25A39, RTEL1, HEXD, LARS2, GMFG, AGAP2, ZNF695, FYB1, MED24, PTK6, KRT6B, WNK2, CNTNAP3, KALRN, SYNPO2L, DSTYK, EMILIN2, KCTD15, SLC38A3, SIGLEC7, DDX49, FAAH, LRRN2, SIGLEC8, PDPR, LRRC38, ADAM12, COL27A1, RNF112, APC2, LCMT1, CAPN8, SLC5A7, PSG6, LRRC7, BCOR, LGALS13, DRC12, SLA, SMARCAL1, CEP89, MOB1A, TSPEAR, ABCA7, GOLGA6C, FLT1, ARRB1, MUC5AC, CRYZL1, KRTAP9-8, MYRIP, SYNM, ATMIN, FREM1, MYO9B, SGF29, UNC5A, ITGAX, XYLT2, TRAFD1, SLC26A5, BRD9, ZBTB4, RIBC2, RNF151, PTPRN, ITGA3, CLEC11A, C11orf24, SYDE1, DNM2, RNF146, UBA3, XK, GAS1, PLCD4, TYW1, CACNB1, TNFRSF1B, CDRT15L2, ATP2B3, ZNF711, SDC2, PHKA2, SLC25A11, GRM6, TSC1, TTBK1, TUBA3D, AP3B2, ADGRD2, ZNF264, PXDNL, TBC1D10C, TBL2, SCN10A, MTR, PLEKHB2, SUN5, CXCR1, DUSP2, VSIG10L, GLYR1, OSMR, POGZ, LTK, HTT, LBP, GHITM, SLC6A12, ADCY5, CCSER1, HDAC5, MSH3, DVL2, CD200R1, SPECC1L, AKNA, CTSS, HMCN2, SAA2-SAA4, PRAMEF12, ASMT, LMBR1L, CIDEC, LRP2, ATP2B4, CCDC74A, ABLIM2, PCGF3, FBXO31, BCAM, RUNX1T1, GYPC, ARHGAP25, PAK3, HSPA2, RRM2B, STAG3, GPT, CAPZB, CIC, XPC, ANXA11, CD109, ILK, GAR1, GFI1B, EYS, DOP1B, BRCA2, MLXIPL, NCOR1, ACSBG2, CPLANE1, COL6A3, CHST15, STAB2, ESPN, MPRIP, ARMCX4, DTNB, PRDM15, GSK3A, NPIPA8, TEKT4, RRP7A, PCNX2, MVP, CDK5RAP3, CLPSL1, ITLN2, ZNRF1, KCNQ1, ANKDD1A, INPP5E, IKBKE, ZNF597, TK2, TSGA10IP, OR5L1, TCF3, BACE1, LMO7, KIF9, ALOX15B, LPO, VASP, DHX35, EHMT1, PTPN11, SLC7A5, LRRC14B, CC2D1B, ATPAF1, ABCA5, ATP12A, TPCN2, GIMAP2, HR, SNX31, TMEM202, VCL, STKLD1, SLC31A1, CACNA1C, ADAM29, FBXO41, SLC9A8, PCDHGA2, IL1A, COL1A2, KCND2, ARRDC1, MAP2K3, SUPT5H, OXCT2, LMBR1, NOC2L, MAST4, ALG1, TRPS1, PLGRKT, MGA, FOXN4, NKX2-4, SALL1, HS6ST1, THEM6, BAIAP3, USH2A, HDAC9, PLEK2, NOS2, IL17F, CAPN1, MRAS, MEIOB, ZDHHC11, TMEM176A, TDG, FRMD1, SOWAHB, NOX3, DMKN, PFN2, ZNF512B, EPS8L3, NLGN4X, CCDC187, MAGED1, ABCA2, CEP120, SLC1A7, RAB44, MYCBPAP, SLC4A4, LIPT2, TUBA1A, KHNYN, MAOB, PABPC1, FAM135B, S100A6, RIOX2, ZCCHC2, POLDIP3, TAS1R1, CEP250, ZNF595, SDHAF1, TOP2B, ICA1, STARD3, USP17L10, NR4A1, DGKA, EEFSEC, ZNF774, TTLL1, MAN2B1, SARDH, JAKMIP3, REEP6, OPN4, SLC38A7, SLC7A10, GTPBP1, KAT2A, TRIM3, HUWE1, KCNH7, OR10G2, RNF220, CALU, APOBR, TGM1, NRG2, NEB, RECQL4, ZNF497, HROB, AVPR2, RELN, ATXN2, CRYGD, SMARCA4, SFSWAP, MTHFR, MAST3, PROZ, CHRNB1, APPL2, CFAP299, PRDM10, SACK1D, VEZT, DLG2, KIF15, REST, TUBGCP3, FANCC, MYH7B, MYD88, FAM184A, SH2D3C, RUMY4, UNC45B, MYL7, MT1HL1, RASSF4, LLGL1, CCDC74B, ITGAD, SYNJ2, IQGAP2, TMTC4, TNRC6A, ABCD1, ASS1, PKD1L1, CNBD2, NFRKB, GUSB, GPRIN1, ZNF589, TSFM, WRAP73, MST1, GPHB5, TPRX1, FKBP1C, DDRGK1, PACS1, IGSF9, SH2B1, MYO1B, DCLK1, FASN, GRIP1, ZMIZ1, IGF1R, PAX3, OR52E1, WDR88, CYB5R1, CRLF2, MTMR3, SPDYE4, ARHGAP44, CYFIP1, GSTK1, ARHGEF19, FOXD4, RAB3GAP2, ANKS4B, ECHS1, DGKQ, NBPF19, INO80D, CBX7, TACR3, DDX11, TPRG1L, ACTR3C, ACE, EHD4, LRRC74A, MYH14, SEPTIN12, NCOR2, CROCC2, MYO5C, EXOG, DNAH3, CSRNP2, POMT1, KIAA0319, SLC66A3, APOBEC3B, TTC5, CASZ1, DDX55, MED12, AGBL1, ADPRS, NRAP, NAV1, GGTLC1, CTSZ, KIF21B, ARHGEF4, KRT78, CDX1, PPIL1, GPR50, SLC10A1, PIK3C2B, TMEM218, HSD3B7, CALML6, WDR45B, BPGM, IGFBP6, RUSF1, HDAC8, ATP6V0A4, AHCYL2, IMPA2, ALDH18A1, THOC5, ZFP36L2, CARD11, CADPS, SCAF4, INO80, DIRAS2, NBPF14, ABI3, DMRT2, SLC35F3, MAPKAPK2, DOCK3, UTP23, ABCC4, SCUBE1, MON1B, LIG3, DCDC2C, INSL5, DIDO1, TOR4A, PANX2, IGLL1, TRIM9, EFCAB5, SCGB1D2, TCP10L, RNF44, NYAP2, KCNJ3, CTSA, ZNF98, SCYL1, TRIM46, TSPAN16, ZNF217, UAP1L1, KCNT1, MRGPRX3, SORD, MAP1LC3C, CAPN9, SRCAP, POTEJ, EIF4B, ETV4, SOX1, ZNF606, GRID1, PLXNA3, SDSL, EPAS1, ABCC3, SEMA4A, GSG1L, FARP1, ZNF551, LRP8, ZNF23, TELO2, DNAJC14, DOCK6, TLR2, LIMK2, ADCY10, ADGRE2, NIPA1, GOLGA6L22, GJC2, AKR1B1, MYBPH, ALDH1A3, DMBT1, SAA1, MYBBP1A, NT5DC4, KDR, VWCE, SCAP, MUC12, MEGF6, GRM5, MYO1F, CAPN15, UBR4, PIGO, LRATD1, SACK1E, CCKAR, KAT5, ZDHHC15, ACSM5, RBBP8NL, BARHL2, ARHGEF16, ACAD9, ASPG, NBPF26, ARHGAP6, CEP72, LRIG2, ADGRL3, SMARCC2, MSH6, MAP3K14, AKT1, B9D1, USP28, WT1, ABHD12, LTBP2, NEGR1, GPRIN3, EDNRB, WDR27, RTN1, PCDHB8, CYP3A4, PROX1, PPM1J, CDH24, SEL1L, CHAF1B, CLEC4M, MTSS2, PDZD2, LINGO1, EIF4G3, MRPL2, SLC6A17, CTNNBL1, P3H3, GSX2, GZMH, NOD1, DHX57, PKD1, PCNT, ANKRD63, CDH4, PSMB4, PWWP2B, EPHA4, TTLL10, SHCBP1, SETD3, PABPC1L, GRIN2A, ALOX12B, HERC6, MAP7D2, BMP4, CLIC4, GINS3, CRIM1, DNAH1, H1-4, CCDC6, SIGLEC1, SLC12A5, ADSL, PRR5L, EXOC3L1, RGS8, FOXI1, ITGAE, ZNF281, SLC2A7, HMGB2, SEC16A, SYTL1, ZNF804B, PHOX2B, PDGFRA, DRC11, NEUROG1, TRRAP, ELN, ADGRG4, INPPL1, PLEKHG6, IVL, AFF2, OR2T33, TXNIP, VSX2, PCNX3, GPR62, SMYD3, CPNE5, SPEG, BCL6, PLCXD1, SHISA2, FGD3, ABCC11, TBC1D22A, NLRX1, GLDC, HYDIN, ADAD2, WWTR1, CSF2RB, ATP1A2, PTGIR, LRP1, MASP1, APOC1, MYO7A, SLC6A20, CCR6, UGT3A1, SLC15A1, HEATR4, ZYG11B, ANKS1A, VAMP3, ENPP1, RO60, CYS1, DPAGT1, ANPEP, QDPR, PDZRN3, OVCH2, ZNF717, AVP, SRRM3, NPTXR, IPO13, SPATA31A6, NFAT5, HSPA4L, RPGRIP1, JUND, GHR, JUP, TMEM26, BHLHE22, AK9, IQSEC1, SMPD1, OTOF, BIN2, TRPV4, ERGIC1, IBA57, PSME2, CENPF, SPIDR, CTSD, ACOXL, TMEM233, KMT2C, ANKRD17, SNRNP200, NIPAL4, ARPIN-AP3S2, YBX3, EML3, RAB26, SLC68A1, KSR2, CFLAR, RYR3, CCDC78, TNRC6B, CTCF, GPR176, SNX19, GSPT1, TP53, IFNL2, RFPL4B, KLK3, ARL5C, RIPPLY3, MANF, AMELX, LIAT1, SDK1, SHANK1, RAB40B, METTL18, SLAMF1, KRTAP9-1, EVC, P2RX4, TTC23, WASHC1, STK40, GRIK5, DPYSL2, CTRB2, FOXD4L3, FCHO1, MIDEAS, MICOS13, MCHR1, SZT2, PKHD1, MAP3K9, COPG2, GPC6, SEMA4C, PC, THEM5, USP31, DHRS4L2, AIG1, CDHR1, KIF2B, TRAF4, KLHL1, KDM3B, CAPN2, EMILIN1, MOV10, SYT13, FBLN5, SLC38A10, CYP11B2, TUBGCP6, KIAA1671, NUDT10, KLF2, GRK5, ERN1, ZNF888, SLC41A3, RC3H1, HLA-DQA1, BCAS3, AHNAK, PATL2, HRH3, SNTN, ZFHX2, TTN, EGR4, ADGRA3, FAM186A, CSF2RA, VWA3B, ADARB1, CHCHD5, GCHFR, IL9R, FARP2, CFAP418, CD14, TRNT1, TMEM63B, CHST2, NCBP1, SORBS3, IFT54, COL16A1, AGAP3, ESR2, MIDN, RGPD1, DISP2, ADAMTSL2, SLC1A2, AZI2, POLR1A, EIF2AK3, DLGAP1, TSC22D1, PTK7, MROH5, SLC6A2, PRAMEF6, NUTM1, DNER, COPRS, TENM2, RNF175, TTR, SCN2A, SLC9A6, STAB1, PTEN, COMT, RRAGB, MMP21, BMP6, TCF7L2, OBP2B, CAPG, SLC25A43, ATP2A1, VPS13C, RENBP, DDO, SPTBN1, CPS1, CCDC8, CDK12, CCDC3, IL37, USH1C, VEGFA, SPATS2L, GPATCH2L, CTR9, CFAP57, MKLN1, PRRT4, COL18A1, OR10A5, CYP2B6, CASC3, POU6F2, DDB1, DHX58, ASMTL, FBN2, ALPP, ESRP2, KCTD8, FAM53C, UIMC1, ZNF367, CCRL2, GAS2L1, NBPF15, KLF7, MKRN1, CREB3L4, DHRS2, NOL4, BNC2, RBM41, CTBP1, CADM4, DNAH17, SGCA, AP2A1, ATAD3B, ZMYM3, RAC1, VCP, MBOAT1, DTX2, QRICH2, KLF1, EDN3, MAP7D1, SLC20A1, GJA4, FLCN, COL1A1, MYO18B, FBN3, PKP1, KIF1A, IFNGR1, TICRR, CAPN14, ARHGEF2, GRAMD1A, PODXL, TAF5L, ARPC4, KCNN1, BRCA1, MUC3A, SPINT2, HSD17B12, PREP, SLC35G5, AIFM3, CYP2A6, ANK1, BRD7, RAB8A, RSPRY1, IFFO1, PANK2, NHS, LAMA3, PRMT1, LRRC8B, TRPM3, FYCO1
